Source: Rummagene, which extracts columns of genes from supplementary tables. Genes are given as human symbols even where the study used another organism, and not in the table's order.

Genes (25): GRIN2A, FCGR2B, AXIN1, TET2, SNX29, LEF1, ERCC4, ACVR2A, IL21R, LRP1B, CIITA, MYH11, RMI2, RAP1GDS1, ERBB4, BCL9, FUS, TNFRSF17, DDR2, SOCS1, CDH11, FH, ATIC, ACVR1, SDHC
Column: 13073_2021_879_MOESM6_ESM.xlsx-Sheet1-Gene_Name
Caption: 108 peaks showed significantly different frequencies between two cohorts, locating at chromosome 1, 3, **6**  Additional file 6: Table S5. Cancer genes located in significant peaks with somatic CNVs

Paper: PMC8077918
